Source: Rummagene, which extracts columns of genes from supplementary tables. Genes are given as human symbols even where the study used another organism, and not in the table's order.

Genes (20): CCL2 DDIT3 FGFR2 FGFR3 FNBP1 IL1R1 IRS2 MAPK8 PIK3CA PRKACB PRKAR1A RHOB RHOJ RHOU RND3 RRAS RRAS2 TNFRSF1A TRIB3 TXNIP
Column: 41419_2020_3307_MOESM3_ESM.docx-0-Gene
Caption: the internal reference. Primers for genes were synthesized by Genewiz and shown in Table **S3**  Table S3

Paper: PMC7791131
